Paper: PMC12532471 (part 2 of 2)
Gene lists read by software from the paper's tables and supplementary files (Rummagene). Names were converted to human gene symbols, whatever the organism studied; row order is not kept.

Column: 12967_2025_7025_MOESM3_ESM.xlsx-List_Elements_In_Set-A3
Genes (646): WDR73, DNAAF2, MAT2A, ILKAP, MT-ND4, RECQL5, JAGN1, ABHD17C, LENG9, ARPIN, GPT2, SLC25A28, HPS6, VIM, TUSC1, SERPINB5, SLC67A1, C2CD2, TGFBR1, SAMD9L, FUT1, NDUFA11, TMEM38B, THNSL1, CES2, MIMS1, HMOX1, RND3, DYNC1LI1, FUBP1, STEAP1, CDC20, AHR, CALM1, RIPK1, B3GALT6, IRF3, LDHA, CSRP1, SNX10, BPTF, SDC4, HSPA8, PAN2, HDHD3, HSPD1, PDF, CENPU, BOLA1, TNFRSF10B, RIPK2, NRBP1, RNF223, TSC1, PAFAH2, PPP1R10, TUFT1, CEP55, SCAMP4, COA7, SLC16A3, TMEM115, KIF20A, ASPM, ZNF362, AP4S1, TMEM67, EPN3, TP73, C11orf68, PGK1, ANKZF1, RALB, ANKRD12, TRMT10C, FABP5, AFAP1L1, HMGCS1, CRELD1, ZNF629, FGFR2, PCYOX1L, ALDH3B1, TNC, HNRNPA2B1, HMBS, RUFY1, AJUBA, TMT1A, S100A14, HOOK2, UBE2C, ANXA8, CRYAB, NRSN2, IRF2BP1, SERPINH1, SRM, LTBP3, ZNF592, TOMM40, TP53BP2, ARL4C, NECTIN4, NRM, OBSL1, ZNF580, CHIC2, LRSAM1, ZNF865, TGFB2, PARP9, DHX9, ZNF326, TNFRSF12A, HSPA6, TSPAN4, ERO1A, ZKSCAN4, LCP1, DZIP3, DNAJC16, P4HTM, MED26, CIC, CALCOCO1, C1GALT1, GTPBP1, ANXA2, SKP1, ZBTB2, LRRC8A, KLHL11, AGGF1, SLX4, RELT, SNRPF, MEPCE, HMGB1, RRAGC, TNK1, DIAPH3, NCOA5, ALDOA, EDEM3, NHLRC3, ZNHIT2, TWF2, DLG1, CUL5, PTTG1, IDS, RPP25L, MT-ATP8, CLDN4, MRM2, AK1, SEMA4C, SMARCAD1, SH3BGRL3, PSAT1, SH2D5, SAP30, SLC38A7, SLC2A3, CYCS, TYSND1, DHRS1, ZBTB45, TRUB2, IRF6, CDK1, ALG13, RAC2, PSMD2, AMOTL2, RBM23, TPM4, HSPB1, NTN4, EIF4EBP2, DHRS2, GEMIN4, FN3K, TRAM1, TNPO1, RDH14, STARD7, ARF6, MT-ND5, TGIF2, MOB3A, PSMB10, ITPRIPL2, HSPA1A, APC, PLXDC2, SH3BP5L, RAP2B, USP40, HSP90AB1, ABT1, MARK1, NME3, MRPL1, GPATCH8, NPM3, SYNGR1, ZSCAN21, RBM15B, PARS2, SLIRP, POGLUT1, CCNB1, HUS1, VAMP2, MT-ND2, IFIT2, LAMA3, POLM, CDCA3, SLFN5, ASNS, NPM1, CASP6, OGFR, SLC9A8, PLAUR, RBBP6, FZD2, GEN1, RALA, ZNF740, LMNA, HSP90AA1, SLC35A4, MSANTD3, CASP8AP2, CSNK1E, HNRNPA1, FAM107B, EIF4EBP1, EIF3CL, MYD88, LCMT2, MAP2K1, METTL18, FOSL1, S100A2, NME1, DNAJB1, ZFP37, MSTO1, CDCA8, SLC27A4, ELOVL1, GAPDH, TMEM102, MED11, ZNF3, TUBB, TBC1D2, C6orf47, SBDS, HNRNPH3, ATG2A, RNF114, CHCHD3, ZNF691, ZNF384, MRM1, ZMYM1, CLK1, C6orf120, INTS5, SETMAR, PMM2, CPSF6, FAM120B, TMOD3, RPL18, CHAMP1, TRIM56, SLC20A1, AMIGO2, SLC16A1, KRT14, SOWAHC, TARBP1, AGO2, HK2, FAM193A, CORO1A, TPI1, STARD9, DUSP11, ANKRD22, DHRS13, GTF2B, GPAT3, CLU, PRR12, PARP14, FAM111B, PML, PHLDA2, LETMD1, CLASP1, COTL1, APOBEC3B, PALM2AKAP2, CHST14, GPRC5A, FOSB, ZNF624, EPPK1, MANF, RPP40, NOCT, DRAP1, HSCB, TAF6L, DNAJC25, BNC1, QRICH1, NLRX1, FSCN1, SERPINB8, TUBA8, HOXB4, LRRC8C, PYM1, C7orf25, P4HA1, OPA3, RPP14, SRC, NDRG1, TUBA4A, AVEN, CKS2, PDLIM2, MT-ND1, TFCP2L1, DNAJC2, UPP1, MOCS3, AREG, ANXA8L1, EMD, DCUN1D3, PDPR, ENO2, COPRS, TRIM32, FRK, CLTB, RUFY2, RPS21, FRS2, SMUG1, ATAD3B, ALKBH4, TCP11L1, EFNB2, RAB9A, BCAP31, RILPL1, BZW1, TUBB3, CREB1, CCNB2, PEX6, VWF, SACK1D, WDR81, S100A11, LZTS2, ACTB, PBXIP1, ASF1A, XRCC2, RRP9, SFT2D3, MT-CO2, PTGS2, PRPS1, SLC7A5, OASL, MAD2L2, GOPC, ARFRP1, KDM3A, EPS8L2, RIN2, IBA57, CHST3, MEN1, PHF1, C11orf52, IRAK1, MACC1, MBD1, YBX1, KHNYN, ERCC4, S100A10, SH3KBP1, PLK1, LPCAT4, RARG, B4GALNT1, IRGQ, TOMM40L, MAFK, BCAM, NET1, BCL2L1, TBL2, CSTB, CORO7, IQCC, GDAP1, TAF5, TBCC, FTH1, OSBPL6, FADD, PDK1, CA2, KEAP1, MGAT2, KRT6B, WDR24, HSPE1, SSH3, UFSP2, KDM4D, SLC6A8, MED1, RPL22L1, DDX51, DDX28, NEU1, MT2A, MT1X, FANCB, ITGA5, TRIM36, JUP, SLCO4A1, KIF13A, PPTC7, FAM169A, AKAP8, AGFG2, DOLK, TAF9, GOLGA3, SMTN, ASB9, PHB1, METAP1D, MSRA, TUBA1C, ZNF845, KPNA2, GID4, ZBTB14, LRIF1, FBXW8, RBM14, SLC26A6, HMGB3, DNAJC14, ENTPD7, SYNPO, ADNP, ANXA5, MBLAC2, HNRNPM, PPFIA3, SOX15, IFT27, TRIP11, TMEM186, HSPH1, WDR6, MAL2, ANK3, TRAF1, CLIC4, SMG8, LPCAT3, WDR53, SURF6, PKD2, SDSL, KCTD18, RRM2, IMPA1, ARID3B, AFG2B, TMEM209, OSGEPL1, ZKSCAN8, ATXN10, ARRB2, CHMP6, ZBTB9, TBC1D10A, TMEM132A, BKGD, UMPS, LSR, HNRNPK, CCNA2, AP5S1, KAT14, CALB2, HNRNPLL, ZNF319, MT-CO3, IFIT3, SERPINE1, TYMP, USE1, KBTBD4, TMPRSS11E, TLE1, BTN3A1, CD44, CD274, HSD17B10, TRAM2, NME7, LIG4, DNAJB4, ZNF655, PSMC6, EMC10, BTBD8, TNFAIP3, BUB1, RSU1, PRMT1, CACYBP, MTHFD2, CLK3, ZNF460, TRANK1, MECOM, ATP6V1B2, SLC25A5, NUDT4, MAP2K3, APOL2, OCLN, MAPKBP1, ANKRD16, ZNF699, DGCR8, NAA10, SERPINB13, RAB22A, TOMM34, SORBS2, COG2, PYGO2, RNF170, HOXB3, ASXL2, NSRP1, C6orf132, LAMC2, OXLD1, TAOK2, PEA15, GRHL2, RNASEL, PRR14L, EMC8, TRIM65, CYP1A1, TSC22D2, SH3GL1, TUBD1, HILPDA, TUBB2A, SERPINB2, CENPB, CTSC, ZCCHC3, C2CD2L, HPCAL1, SF3A1, NAMPT, KMT2D, LAMB3, TRIP10, RFXAP, UBE3B, MIS12, CD276, PKM, SORCS2, TGIF1, ZBTB4, UCHL3, CAT, TNS3, ISG15, TRIML2, ZC3H4, RPRD2, CCDC97, MED20, PRMT6, HSPA2, EIF5A, MT-ND6, TMC4, FGF1, HMGB2, CYP2S1, B3GNT2, CRABP2, PLAU, EPB41L1, PHF23, CDC42EP1, RAB38, ZNF697, MICAL2, RXRA, CEP192, PPP1R3D, DTX3L, GPI, COPS3, CFL1, MBOAT1, EBNA1BP2, NSD1, FLNA, CHORDC1
